Paper: PMC8287530
Source: Rummagene, which extracts columns of genes from supplementary tables. Genes are given as human symbols even where the study used another organism, and not in the table's order.

Column: Table_1.doc-1-TARGET_GENE
Caption: Collection (ATCC; Manassas, VA, U.S.A.). The details of each cell line are listed in **Supplementary Table 1**  Click here for additional data file
Genes (8): ACTB, GUSB, HPRT1, IGF1, IGF2, IGFBP1, IGFBP3, IGFBP6
